Paper: PMC10272126
Gene lists read by software from the paper's tables and supplementary files (Rummagene). Names were converted to human gene symbols, whatever the organism studied; row order is not kept.

Column: 41467_2023_39281_MOESM1_ESM.pdf-1-Unnamed_1
Caption: interactors identified by BioID for CNK2A in HEK293 (data also presented in Supplementary Fig. **1d**)  Supplementary Information
Genes (9): SIPA1L3, DLG5, AMOTL1, VANGL2, MTCL1, PARD3, DST, SCRIB, ERBIN

Column: 41467_2023_39281_MOESM1_ESM.pdf-1-Unnamed_2
Caption: interactors identified by BioID for CNK2A in HEK293 (data also presented in Supplementary Fig. **1d**)  Supplementary Information
Genes (10): PCNT, CEP192, CNOT11, CEP152, PPP1R13B, PKP4, SCRIB, CNOT10, SPICE1, CEP131

Column: 41467_2023_39281_MOESM1_ESM.pdf-1-Unnamed_3
Caption: interactors identified by BioID for CNK2A in HEK293 (data also presented in Supplementary Fig. **1d**)  Supplementary Information
Genes (8): SCRIB, PEAK1, PARD3, PLEKHA7, PKP4, DLG5, PPFIBP1, ERBIN

Column: 41467_2023_39281_MOESM1_ESM.pdf-1-Unnamed_4
Caption: interactors identified by BioID for CNK2A in HEK293 (data also presented in Supplementary Fig. **1d**)  Supplementary Information
Genes (9): MINK1, DLG5, PKP4, MACF1, NF2, EPHA2, PEAK1, SCRIB, MAP4K4

Column: 41467_2023_39281_MOESM1_ESM.pdf-7-Unnamed_2
Caption: interactors identified by BioID for CNK2A in HEK293 (data also presented in Supplementary Fig. **1d**)  Supplementary Information
Genes (5): CYTH2, CYTH1, CYTH3, NF2, SCRIB

Column: 41467_2023_39281_MOESM7_ESM.xlsx-RT-qPCR_oligos-RT-qPCR_gene-specific_oligos
Caption: μg/mL (Polysciences Inc. #23966). Viral supernatants were collected 72 h after transfection, filtered through 0.**4**  Supplementary Data 4
Genes (6): CNKSR1, CNKSR2, CNKSR3, SAMD12, MINK1, TNIK

Column: 41467_2023_39281_MOESM4_ESM.xlsx-Supplementary_Data_1-Unnamed_1
Caption: CNK proteins remain poorly defined. To determine through an unbiased approach which cellular processes CNK**1**  Supplementary Data 1
Genes (78): VAPA, SPICE1, DST, TBC1D31, MPRIP, CTNND1, SAMD10, TRIM24, MPHOSPH9, PCNT, CEP192, OFD1, TNIK, PPFIBP1, CYTH2, CNOT11, PKP4, PLEKHA1, PCM1, PPP1R13B, DLG1, MARK3, PIBF1, ARHGAP39, YEATS2, SIPA1L3, CYTH1, CNOT10, SLC25A10, SCRIB, DLG5, VANGL1, CEP131, MINK1, TANC1, MAP4K4, PLEKHA7, CNKSR3, CPD, PTPN13, CNKSR2, MACF1, MTCL1, ERBIN, USP6NL, KIRREL1, PARD3, CYTH3, TCHP, AMOTL1, NF2, ZDHHC5, CEP152, RPL26L1, CNOT7, SLC4A7, RHOT2, NCKAP5L, CEP350, NHSL1, CLCN7, FANCI, RASSF8, LSR, CNOT1, PLEKHA5, NUMB, DDX54, ANKRD26, VANGL2, LZTS2, DNMBP, PEAK1, CNKSR1, EPHA2, CCDC85C, PPFIA1, CASK

Column: 41467_2023_Article_39281.pdf-1-CNK2A
Genes (6): ERBIN, DLG1, AMOTL1, DST, PARD3, SCRIB

Column: 41467_2023_Article_39281.pdf-1-Unnamed_3
Genes (8): SCRIB, CASK, MAP4K4, MINK1, DLG5, DLG1, CYTH3, CYTH1

Column: 41467_2023_Article_39281.pdf-1-Unnamed_4
Genes (8): NF2, CTNND1, TANC1, MPP7, RASSF8, ARHGAP39, DST, DLG1

Column: 41467_2023_Article_39281.pdf-1-Unnamed_5
Genes (7): DST, CTNND1, CASK, SCRIB, ERBIN, KIRREL1, DLG1

Column: 41467_2023_Article_39281.pdf-1-Unnamed_7
Genes (6): DST, SIPA1L3, OFD1, NCKAP5L, DLG1, TNIK

Column: 41467_2023_39281_MOESM6_ESM.xlsx-Supplementary_Data_3-Unnamed_1
Caption: migration by conducting a BioID in Flp-In T-REx U2OS cells (Fig. 1m; Supplementary Fig. **3**)  Supplementary Data 3
Genes (26): ERBIN, SAMD12, USP6NL, CYTH2, MAP4K4, CYFIP2, CNOT10, NF2, PARD3, CNKSR2, EPB41L5, MINK1, ELFN1, TP53BP2, NHSL2, DLG5, EPHA2, MPP7, SCRIB, NECTIN2, CYTH1, DLG1, RASSF8, ZDHHC5, CYTH3, TNIK
